Paper: PMC11465563 (part 6 of 6)
Gene lists read by software from the paper's tables and supplementary files (Rummagene). Names were converted to human gene symbols, whatever the organism studied; row order is not kept.

Column: 13059_2024_3407_MOESM1_ESM.xlsx-Table_S4b-Unnamed_14
Genes (28): EEF1A1, EEF1B2, EEF1G, EEF2, FBL, MYC, RPL12, RPL13A, RPL19, RPL3, RPL4, RPL6, RPL7, RPL7A, RPL9, RPLP0, RPS13, RPS16, RPS18, RPS2, RPS20, RPS27A, RPS3, RPS3A, RPS5, RPS6, RPSA, UBA52

Column: 13059_2024_3407_MOESM1_ESM.xlsx-Table_S6a-Unnamed_11; 13059_2024_3407_MOESM1_ESM.xlsx-Table_S6b-Unnamed_2
Genes (32): AGRN, APP, CALCR, CD46, CD99, CHDH, EGF, ENHO, ERBB2, ESAM, F11R, FN1, GRN, L1CAM, MAG, MIF, MPZ, NAMPT, NCAM1, NPY, NTS, PSAP, PTN, PTPRM, SEMA3B, SEMA3F, SPP1, THBS1, TNFSF12, VEGFA, VSIR, VTN

Column: 13059_2024_3407_MOESM1_ESM.xlsx-Table_S7b-Unnamed_10
Genes (32): APP, CCK, CD99, CDH5, CHDH, CRYGC, EGF, ENHO, ENTPD1, ERBB2, ESAM, F11R, FN1, GRN, KIT, L1CAM, MAG, MIF, NAMPT, NCAM1, NPY, PECAM1, PROS1, PSAP, PTN, PTPRM, SEMA3B, SEMA3F, THBS1, VEGFA, VIP, VTN
